Paper: PMC13640512
Source: Rummagene, which extracts columns of genes from supplementary tables. Genes are given as human symbols even where the study used another organism, and not in the table's order.

Column: pr6c00455_si_014.xlsx-per_substitution-gene
Genes (1107): MAVS PRELP PNP PEF1 FUS IDH3G ALDH1L1 LSM8 HNRNPH3 GOSR2 ALDH7A1 MZB1 VAPB CTSC SFTPC HNRNPK FASN FABP1 LASP1 ELAVL1 GPD1L ANXA1 CORO1A GCSH PCCA ALB RUVBL1 COPB1 IBA57 SNCG CS CLIP2 KARS1 MAPK14 KRT5 CSTA H2BC12L TUBA1C SEPTIN5 PDIA6 EEF1A1 MATR3 HDHD5 EIF1B MYL11 PCCB NAP1L1 PAK2 ACSM2B H2AX PPM1B PON1 CUBN MYH8 KRT6A FTH1 ELANE FABP7 TXNDC5 TAF15 C8A FBLN2 DYNLT1 PEPD QDPR HK3 PPP1CA MPRIP H2AC1 DSC2 MDH2 TST GBP6 DHX9 DENR TXNL1 ILK DPEP1 GPI LPP TINAG ABCD3 C7 PEBP1 WAS NIBAN2 HINT1 CKB ILF3 RRBP1 SERPINA3 HBD CANX EIF4A2 DPYSL3 CSNK1A1 HPD DPYSL2 HSPA1B COL14A1 CTNNB1 HLA-B CAPN2 CNDP2 H1-2 SEPTIN8 SPRR2A DPP3 CYB5R3 RO60 SELENBP1 JPT1 VAT1 PBLD DPY30 PDCD10 PCYOX1 PSMD2 RAB1A PSME2 MYLK RNASE2 STX6 HLA-A IFIT1 NOL3 TKFC PRPF19 CAPG PYGB TAGLN2 GPM6B ACTA1 DDX39B SRSF9 EHD1 GSTA1 PSMC4 ADD1 GAMT AKR1C3 APOA1 PTMS TXN2 CFH UGP2 RPS7 PICALM ATP6V1B2 DECR1 LAMTOR2 ARHGDIB PRDX1 ACAA1 CRABP2 SERPINF1 HSP90AB1 EIF1 PPA1 UMPS OPA1 APOA4 HFE MYH7 TFG MGST3 ADD3 MAP2 HSPA2 PSMC5 C4BPA CAMK2D SYNCRIP AARS1 A2M HADH ATP6V1A TARS1 SH3KBP1 SYAP1 GAPDH SRSF3 DNAJA1 FAM114A1 PDLIM5 MYH11 HSPA5 IVD KHK DAZAP1 HNRNPU DDX3X SHMT2 NUTF2 ALDOB MACROH2A1 GALE HNRNPH1 POSTN SFTPA2 CLIC1 ENO1 S100P RBP5 LUM MMUT SEPHS1 TOMM70 CDV3 RPL11 TUBA3D MARCKSL1 KRT2 PLBD1 SCRN2 CORO1C SH3GLB1 MIF TUBB3 AZU1 GGT1 SND1 NRGN PTGR1 DDX5 ORM2 MYO6 VAMP2 HSP90AA1 RNH1 MTARC2 TBCB GNPDA1 SNTB1 TUBB6 AGRN DNM1 FLNB LONP1 TNR AKAP12 AP2A1 CRAT ALYREF PML GBP2 COL18A1 CAVIN2 LGALS1 OLA1 NPEPPS CST3 CTNNA1 AKR1B1 YWHAE ALDH9A1 AIMP1 PLS1 CALD1 ANPEP CFL2 EHD4 CRYL1 SEPTIN9 NNT APOA2 EIF3B HNRNPD ASMTL HSPA9 PFKP NES S100A6 FGB SLC1A3 HNRNPA1 TPD52L2 DCTN2 FDXR UBE2I RPL10 EHD2 NEFM SEC23A ANK1 ATP5PO SH3BGRL ACSL1 RPL23 MYBPC1 CBX5 GC GGH CAPZA1 OSTF1 MFAP4 SPTA1 VCP SUOX EEF2 SPRR1B NME2 UBB TNC H1-3 PSMB3 YWHAB NONO S100A2 EEF1D TUBA1A NPC2 MYH10 AFM CSNK2B ACAA2 STK24 TPM3 GATM SAA2 SH3BGR LMNB1 ATP1A2 TUBB8 ETFA IQGAP1 JCHAIN MAPK1 DYNC1LI2 EPB41L2 AHSA1 FBLN1 VDAC3 ACTN4 ACTG1 HP UMOD FMOD LAMC1 CCT3 PPP1CB DDC GARS1 GSTO1 NEFH CAVIN1 FGA ABHD10 HEXB HNRNPUL1 CLIC5 H1-4 CTTN SUCLG1 VAC14 GMPR2 PACSIN2 RPL7 MYH6 MYL12B PYGL KRT17 GPNMB CFL1 ASS1 LRPPRC KRT4 HNRNPUL2 SOD2 MAP1B GLUD1 ACTN3 PPP2CA TRIM25 MYH1 DDX17 ACTB ACSF3 MAP2K1 BGN HNRNPH2 DNPEP SRSF1 PUF60 HADHA QPRT NQO2 THBS1 KNG1 TUBA1B RCN1 ATP6V1H BCL2L13 TLN1 TGFB1I1 FGG FMO1 PSMB1 COL1A1 ANXA6 CD99 GNPDA2 GNB2 ACTN1 RPS27A COX7A2L CSTB PTBP3 BTF3 DDT ACO1 ECHDC3 HNMT DSP MT3 GALNS AHCY UQCRC1 PSMB8 CNN3 C9 HNRNPAB TGM2 NOP58 CALM1 PDIA3 LGALS7 TPI1 PSMA5 PRDX6 SAFB ACTBL2 PCMT1 GOLIM4 TGFBI CNP COPB2 TYMP ETFB CCT4 PFKL RBP4 MRE11 TUBAL3 GNAO1 CCT2 COPRS PABPC1 KRT13 KRT6B PDZK1 IMPACT EIF4G2 HNRNPF ACTA2 NDUFS2 YWHAG TOMM22 SNAP25 RPL8 AK4 EIF3D TIMM8A NAPB SYN1 CTSD ATPAF1 ARF3 EEF1E1 AP2A2 LTF ECH1 ILF2 NEFL ZYX CAND1 SFXN3 NEB RPS17 IFIT3 MAOB PSMD11 HNRNPCL1 RAB1B HTATSF1 MYH4 CTSL ITIH1 ALCAM RPS12 PPA2 PGM1 HSDL2 ACADS ACOT2 POTEI TUBB4A HRG FAHD1 PRPS2 D2HGDH CBR1 SHMT1 IPO5 DYNLL1 ADH1B MSI2 EPHX2 SPTB HLA-C NSF TRIP6 EEF1B2 LSP1 SEPTIN6 NIT1 C1QBP VDAC1 HK1 LSS IQGAP2 RPL5 COL3A1 ENO3 ENO2 AKR7A2 EIF4EBP1 SORD CBX3 SEPTIN10 AKR7A3 ECHS1 DCN BPHL FTCD PIGR ALDH3A1 KRT75 FSCN1 TPM1 PPIA TCP1 RPLP0 RACK1 GLYAT SLC25A5 ANXA4 APEH IVL PDCD6IP PGM2 TUBB MAP1A VPS25 PNPO EEF1G NPM1 ECI1 AP3S2 ACTC1 PRDX5 CES1 SPP1 STK4 EVPL TKT PSMC3 ATP1A1 ANP32A SPRR1A GSTK1 PSMD13 BHMT ARF5 CHDH KRT6C TGM3 LGALS3BP ATL3 HEPACAM RPS6 WFDC2 AGXT2 PDLIM1 TPSB2 AMBP PPIAL4C DPT NIPSNAP1 CAP1 CYCS NOP56 ACAT2 BHMT2 NIPSNAP2 SDHB PLG CRNN ARF4 A1BG HMGN1 PCBP1 STX8 RPS21 SERPINC1 SFN PDHA1 HNRNPDL PAFAH1B1 RTN4 MT-CO1 ALDH1A2 H2AC21 CAPN1 COMT NID1 GET3 TUFM HINT3 AP2B1 ATP5F1A GNB1 OCIAD1 DPYS LAMA5 ABAT HSPB1 PRMT1 LRRFIP1 XRCC5 HSD17B4 PPP2R1A ST13 PSME1 GSTP1 ACTN2 FERMT2 TINAGL1 LMNA CAST S100A11 IGLL1 ALDOA HNRNPL SERPINB5 OGFR ACTR3 ACADSB COL12A1 RPS15 PDXK LYZ S100A10 HPX PHB1 GCHFR PDIA5 SEPTIN11 GLDC ASAH1 SSB FAH AP1B1 PRKCA MARCKS ATIC CAT GANAB HPRT1 NHERF1 NIPSNAP3A SFPQ SET ACADVL COPZ1 XRCC6 KPNA4 ACADM EIF5A TUBA4A S100A7 ALDH5A1 PRSS3 ALDH4A1 LCP1 FARSB TLN2 TARDBP GOT2 F13A1 SNX6 HDGF CPNE3 PDLIM7 PGK2 CAMK2A CCT5 ERP29 GNAI2 CA1 SNRPD3 RPS6KA3 CES2 GSPT2 RAB5C RBM14 SFTPD STXBP1 POTEE UCHL1 PRDX4 MTHFD1 LMNB2 PTPN11 ORM1 TPP1 CCT6A EIF4B KRT8 ATP6V1E1 KRT7 PRDX2 DMGDH SEC23B SYNPO2 ALDH1A1 TPT1 HYOU1 PGK1 CRYAB PRKCSH H2BC5 CUL5 FIS1 YWHAZ GIPC3 ATP5F1C IDH1 DDX39A PKP1 LDHB PITRM1 SERPINA1 PGD CD81 XPO1 WDR1 LDHA HSPA4 SERPIND1 KRT16 KRT15 GSR AMN NME1 S100A9 FN1 MYH14 KHSRP RTCB FUBP1 RAB5A MCCC1 PURB CNN1 AQP1 CADM3 DYNLL2 MCFD2 AKR1C1 MAP4 PLEC SARS1 LRP2 COL1A2 CA2 C4A NASP G3BP1 VASP CKM HADHB RBM8A ACSM2A PKM MT2A ATP1A3 GATD3 ATL1 MYL2 GNG12 PSMB4 TAGLN MB EGFR BZW1 MME SBSN ATP5PF ACSF2 ASPN NUDT5 ALDH3A2 NDUFS1 GFUS PHB2 MT1F MSN RAB2A CLU HBZ PSPC1 DLST PSMA1 SPTBN1 PHGDH ADH1C GSS PRDX3 PGAM1 HNRNPM SEPTIN2 EHD3 CAVIN3 BKGD HSPG2 ACTR2 NDRG1 GLS PSAP HSPD1 KRT18 TUBA8 SDHA ARPC2 PSMA4 LAMB1 AHSG HSPA6 RAB5B KRT14 MYL1 DBI MAPRE1 DPYSL5 DCXR ADH5 POTEJ COL6A1 MPP1 HSP90B1 FNTA SCRN1 NAP1L4 VAPA SEPTIN3 STRAP RHOC MYL6 HMGB1 HAAO IMMT VCL HBA1 AP1M1 SUCLG2 IFI30 CZIB RPS4X HBG1 CRIP1 PFKM JUP RAC1 HSPE1 APOH EEA1 CALM3 EPB41L3 RDX TUBB4B SQSTM1 SPR CAPZA2 OGDH NDUFS8 VIM CAPNS1 CFB FHL1 CLIC4 AK2 GDI1 CFHR1 ANK2 HNRNPA3 MYL9 SDCBP RAP1A PCK2 MVP PLS3 SOD1 POTEF ADD2 RPS23 MYH2 PARP1 PLP1 SLC1A2 ACY1 TTC38 FABP5 FLNC YWHAQ SYN2 EPPK1 SPTAN1 GPD1 AKR1B10 PLIN3 ATP5F1B FBL KRT1 TF MYL12A ALDOC CDK2 AHNAK A2ML1 EFHD2 MFGE8 AIFM1 IDH2 SERPINH1 EEF1A2 RPLP1 CKMT1A TPM2 CSNK2A2 CA3 TTR APOB COPG1 CNTN1 TUBB8B UQCRC2 C4B PTMA GFAP ESD F2 NUCLEOLIN PCK1 HNRNPC KRT79 ARF1 KRT19 GCDH FBP1 DHTKD1 TRIM28 PGAM4 PSMD10 NAMPT HSPA12A DDX1 UBC GSN ITIH2 FLNA HLA-DRA HNRNPR SNX9 DNM2 LRG1 KCTD12 STAT1 VTN RAB14 DDAH1 BCAN RIDA HNRNPA2B1 SLC25A4 MYO1C EPRS1 DPYSL4 ARHGAP1 EIF3G ACAT1 AGMAT PARVB RAP1B HLA-DRB1 C3 CPT2 MBP EZR VDAC2 LAP3 CTNND1 ALDH6A1 CNN2 ANXA5 ACTR1A STX7 HIBCH ALDH2 WARS1 COL6A3 MT1H INA VWF HSPH1 PAIP1 ALDH1B1 CRIP2 ACO2 RBBP7 CCS TXN S100B DYNC1H1 RPS2 STAM2 TUBA3C TMEM263 APOBR KLC2 FH UBA6 DYNC1I2 GSTM1 HSPA8 ISOC2 AHCYL1 EFEMP1 AGER NID2 ANXA2 MT1X TUBA3E G3BP2 MT1G ACLY PTBP1 COTL1 PFN1 BLVRB P4HB CLTC HSD17B10 PPL YWHAH UBA1 RAD23A GBP1 DCTN1 ATP1B1 PSMC2 CALR PRKDC ACOX1 HIBADH TUBB2B PKLR ACOT13 CCT8 HGD H2BC4 GDI2 PSMD12 PCBP2 HAGH GLRX HEXA H1-5 TRABD SPARCL1 CUL4B SEPTIN7 DLD HSPB6 PLCG1 PARK7 MCM5 MYH9 CP HBB F9 GLO1 ADH4 AKR1A1 KPNB1 CRYZ GLOD4 PSMA6 RAD50 SERPINB1 RPLP2 ETHE1 SKP1 NUMA1 TNS1 STX17 DDX19B
